Paper: PMC8081964
Source: Rummagene, which extracts columns of genes from supplementary tables. Genes are given as human symbols even where the study used another organism, and not in the table's order.

Column: Data_Sheet_1.docx-5-Upregulated_miRNAs_and_Downregulated_Genes_1
Caption: bone was collected for each sample; marrow and medullary fat were removed at collection. **Supplementary Table 1**  Click here for additional data file
Genes (20): SEPTIN11 DST GDA CCDC73 KIAA1191 GRIA4 IPO9 EBF1 ARID5B PDZRN4 IGF2BP1 JAZF1 PDE10A RAB11FIP1 CTNNA2 OLA1 DSCAM CXCL14 CAMK2N1 RANBP3L
